Paper: PMC3645862
Gene lists read by software from the paper's tables and supplementary files (Rummagene). Names were converted to human gene symbols, whatever the organism studied; row order is not kept.

Column: v1.xml-Table_1-Gene
Genes (12): ACADS, AGL, ALDOB, AMPD1, CPT2, G6PC1, HPRT1, PFKM, PRPS1, PYGM, SLC37A4, UMOD
